Gene lists read by software from the paper's tables and supplementary files (Rummagene). Names were converted to human gene symbols, whatever the organism studied; row order is not kept.

Genes (168): ABCB1 ABL1 ACTL6A AKT1 AKT2 ALDH3A1 ALDH3B2 ASPM ATM AURKB AXIN2 BCL2L11 BIRC5 BRCA1 BRCA2 BUB1 BUB1B C3AR1 CASP9 CCNA2 CCNB1 CCND1 CCNE1 CD9 CDC20 CDC25C CDC45 CDH2 CDH5 CDK1 CDK4 CDK6 CDKN2A CDKN3 CEBPB CENPA CHEK1 CREB1 CREBBP CSF1 CSF1R CTCF CTLA4 CTNNB1 CXCL1 CXCL8 DKK1 DLGAP5 DLX2 DNAJC19 E2F1 EDN1 EGFR ENG EP300 EPAS1 EPCAM ERBB3 ERBB4 ESR1 FBXW7 FGFR1 FGFR2 FOS FOXA1 FOXA2 FOXM1 FOXO1 GART GJA1 GLI1 GNAI2 GNAQ GNG2 H2BC21 HDAC1 HRAS ID1 ID2 IGF2 IL18 IRF1 ITGA2B JUN KAT2B KDM6B KDR KIF11 KIF15 KIF20A KIF23 KIT KLF5 KRAS KRT19 KRT5 LIF LRRK2 MAF MAP2K1 MCL1 MDM2 MEF2C MKI67 MMP9 MTOR MUC1 MYC MYO7A NCAPG NCBP2 NDC80 NDST1 NES NFKBIA NOTCH3 NT5E NUMB PARP1 PDGFB PDGFRA PDGFRB PIK3CA PIK3CB PIK3R2 PITX2 PLK1 POLR2H POU2F1 POU5F1 PRC1 PRKCI PTPN11 QSOX1 RELA REST RFC4 RHOA SCGB1A1 SERPINE1 SHC1 SKP2 SLC17A7 SOCS3 SOX2 SRC STK11 TAL1 TBX5 TEAD4 TERT TET3 TFRC THBS1 TLR2 TOP2A TP63 TP73 TUBB2B TYMS UBE2C VAV1 VEGFA VRK1 WNT5A XPO1 YY1 ZNF296
Column: 42004_2025_1778_MOESM5_ESM.xlsx-All_network_anlysis_result-Gene

Genes (84): ABCB1 ABL1 AKT1 AKT2 ALDH3A1 ALDH3B2 ATM AURKB BCL2L11 BIRC5 CASP9 CCNA2 CCNB1 CCND1 CD9 CDH5 CDK1 CDK4 CDK6 CHEK1 CREBBP CSF1R CTLA4 CTNNB1 CXCL8 DKK1 EDN1 EGFR ENG EPAS1 EPCAM ERBB3 ERBB4 ESR1 FGFR1 FGFR2 FOS FOXO1 GART GJA1 HDAC1 HRAS ITGA2B JUN KAT2B KDR KIF11 KIT KRAS LRRK2 MAP2K1 MCL1 MDM2 MMP9 MTOR MUC1 MYC NFKBIA PARP1 PDGFB PDGFRA PDGFRB PIK3CA PIK3CB PIK3R2 PLK1 PRKCI PTPN11 RELA RHOA SCGB1A1 SERPINE1 SHC1 SRC STK11 TERT TFRC THBS1 TLR2 TOP2A TP73 TYMS VEGFA XPO1
Column: 42004_2025_1778_MOESM5_ESM.xlsx-Druggable_proteins-Gene

Genes (84): ACTL6A ASPM AXIN2 BRCA1 BRCA2 BUB1 BUB1B C3AR1 CCNE1 CDC20 CDC25C CDC45 CDH2 CDKN2A CDKN3 CEBPB CENPA CREB1 CSF1 CTCF CXCL1 DLGAP5 DLX2 DNAJC19 E2F1 EP300 FBXW7 FOXA1 FOXA2 FOXM1 GLI1 GNAI2 GNAQ GNG2 H2BC21 ID1 ID2 IGF2 IL18 IRF1 KDM6B KIF15 KIF20A KIF23 KLF5 KRT19 KRT5 LIF MAF MEF2C MKI67 MYO7A NCAPG NCBP2 NDC80 NDST1 NES NOTCH3 NT5E NUMB PITX2 POLR2H POU2F1 POU5F1 PRC1 QSOX1 REST RFC4 SKP2 SLC17A7 SOCS3 SOX2 TAL1 TBX5 TEAD4 TET3 TP63 TUBB2B UBE2C VAV1 VRK1 WNT5A YY1 ZNF296
Column: 42004_2025_1778_MOESM5_ESM.xlsx-non-druggable_proteins-Gene

Genes (605): A2M AAK1 ABCB1 ABCC1 ABCC10 ABCC3 ABCG2 ABL1 ABL2 ACSL4 ACTA1 ADAM28 ADH1A ADH1B ADH1C ADH4 ADH5 ADH6 ADH7 AGMAT AGT AGTRAP AHR AIFM1 AKT1 AKT2 AKT3 ALDH1A3 ALDH2 ALDH3A1 ALDH3A2 ALDH3B2 ALK ALLC ALOX15 ALOX5 AMT AMY1A AMY2A AMY2B AOC2 AOC3 APAF1 APEX1 APOA1 APOB APOE APP AR ARAF ARG1 ARG2 ASL ATF5 ATG5 ATIC ATM ATOX1 ATP2A1 AURKA AURKB AURKC AXL BAD BAX BCL2 BCL2L1 BCL2L11 BCL2L2 BCR BIK BIRC3 BIRC5 BLK BMI1 BMP2 BMPR2 BMX BNIP3 BRAF BRSK1 BRSK2 BTG3 BTK CA2 CACNA1G CACNA1H CALM2 CAMK2D CASP1 CASP2 CASP3 CASP6 CASP7 CASP8 CASP9 CAV1 CBR1 CCL2 CCNA2 CCNB1 CCND1 CCND3 CCNT1 CD28 CD36 CD44 CD9 CDH13 CDK1 CDK15 CDK2 CDK4 CDK5 CDK6 CDK7 CDK8 CDK9 CDKN1A CDKN1B CDX2 CEP43 CFLAR CFTR CHD1 CHEK1 CHEK2 CHRM1 CHRM2 CHRM3 CLC CLEC14A COG2 COMT CRBN CREB3L2 CREBBP CRKL CSF1R CSF3 CSK CSNK1D CSNK1G3 CSNK2A1 CTAG1B CTNNB1 CTRL CUX1 CXCL8 CYCS CYP17A1 CYP1A1 CYP1A2 CYP2C8 CYP3A4 DAPK1 DAPK3 DCK DCXR DDR1 DDR2 DHFR DHFR2 DIABLO DKK1 DLG4 DNMT1 DSTYK DYRK1A DYRK1B EDN1 EDNRA EDNRB EEF2 EGF EGFR EGR1 EIF2AK3 EIF4E EIF4EBP1 EIF4G1 EPHA1 EPHA2 EPHA3 EPHA4 EPHA5 EPHA6 EPHA7 EPHA8 EPHB1 EPHB2 EPHB3 EPHB4 ERBB2 ERBB3 ERBB4 ERCC1 ERN1 ESR1 ESR2 ESRRA ESRRG ETV6 F2 F3 FABP4 FANCD2 FAS FASLG FGF1 FGF2 FGFR1 FGFR1OP2 FGFR2 FGFR3 FGFR4 FGR FIP1L1 FKBP1A FKBP2 FKBP3 FKBP4 FLT1 FLT3 FLT4 FOS FOXO1 FOXO3 FRK FYN GAA GADD45A GAMT GANC GART GJA1 GLA GLUD1 GPX1 GSK3A GSK3B GSTA1 GSTP1 H2AX HCK HDAC1 HDAC2 HGF HIF1A HIPK2 HMGCR HMOX1 HRAS HSD11B1 HSD11B2 HSD17B1 HSP90AA1 HSPA5 HSPA8 HSPB1 IFI27L2 IGF1 IGF1R IGFBP1 IKBKB IL10 IL13 IL1B IL2 IL2RA IL6 INCENP INS INSR INSRR IRAK1 IRAK3 IRAK4 IRS1 ITGA2B ITGA5 ITGAL ITGB3 ITK JAK1 JAK2 JAK3 JUN KAT2B KDR KHSRP KIF11 KIF1A KIF5B KIT KMT2A KRAS LCK LDLR LEP LGALS3 LIMK1 LMNB1 LRRK2 LTB4R LTB4R2 LYN LYZ MAGEA1 MAOA MAOB MAP2 MAP2K1 MAP2K2 MAP3K10 MAP3K11 MAP3K20 MAP3K5 MAP3K7 MAP3K9 MAP4 MAP4K2 MAP4K5 MAPK1 MAPK10 MAPK11 MAPK14 MAPK3 MAPK8 MAPK8IP1 MAPK9 MAPKAPK2 MAPT MARK1 MARK2 MARK3 MARK4 MCL1 MDM2 MELK MERTK MET MGAM MGMT MLH1 MMP1 MMP2 MMP3 MMP8 MMP9 MPG MSH2 MST1R MTHFD1 MTHFD2 MTHFD2L MTHFR MTNR1A MTNR1B MTOR MUSK MYC MYCN MYD88 MYLK NAMPT NCOA2 NFE2L2 NFKB1 NFKBIA NOLC1 NOS2 NOS3 NQO1 NQO2 NR1H4 NR1I2 NR1I3 NR3C1 NR3C2 NR4A3 NRAS NTRK1 NTRK2 NUP214 OAS1 ODC1 OLA1 P2RY12 PARP1 PARP2 PARP3 PASK PCNA PDCD4 PDGFB PDGFD PDGFRA PDGFRB PDGFRL PDPK1 PDXK PGK1 PGR PI4K2B PIK3C2B PIK3C3 PIK3CA PIK3CB PIK3CD PIK3CG PIK3R1 PIK3R4 PIM1 PIM2 PIM3 PKIA PKM PKN1 PKN2 PLAU PLK1 PLK3 PMAIP1 PML POLH PON1 PPARA PPARD PPARG PPARGC1A PPAT PPIA PRKAA1 PRKAA2 PRKACA PRKACB PRKACG PRKCA PRKCB PRKCD PRKCE PRKCG PRKCH PRKCI PRKCQ PRKD1 PRKDC PRKG1 PRKG2 PRKX PSMA1 PSMA2 PSMA3 PSMA4 PSMA5 PSMA6 PSMA7 PSMB1 PSMB2 PSMB4 PSMB5 PSMB6 PSMB7 PSMB8 PTEN PTGER4 PTGIR PTGIS PTGS1 PTGS2 PTK2 PTK6 PTPN11 PXN PYGB PYGL PYGM RAC1 RAC3 RAD51 RAF1 RARB RASSF1 RB1 RELA RET RHEB RHOA RICTOR RIPK2 RNASE1 RPS6 RPS6KA1 RPS6KA2 RPS6KA3 RPS6KA4 RPS6KA6 RPS6KB1 RPS6KB2 RPTOR RS1 RTCB RYR1 S1PR1 S1PR3 S1PR4 S1PR5 SCGB1A1 SDHD SERPINE1 SFTPA1 SFTPA2 SGK1 SGK2 SH2B3 SHC1 SHMT1 SHMT2 SI SIK1 SIK2 SIRT1 SIRT2 SIRT3 SIRT4 SIRT5 SIRT6 SIRT7 SLC12A2 SLC14A1 SLC14A2 SLC22A1 SLC22A3 SLC25A15 SLC25A2 SLC29A1 SLC2A1 SLC2A4 SLC47A1 SLC47A2 SNCA SOD2 SRC SREBF1 SRMS STAT3 STAT5A STAT5B STK11 STK24 STK32A SYK TAOK1 TAOK2 TAOK3 TAS1R2 TAS1R3 TBK1 TBXA2R TBXT TEC TEK TF TFRC TGFB1 THBS1 TNF TNFRSF10A TNFRSF10B TNFSF10 TNK2 TOP1 TOP2A TOP2B TP53 TP73 TRPV1 TSSK1B TSSK2 TTK TTR TUBA4A TUBB TUBB1 TUBB3 TUBB4B TXK TXNRD1 TYK2 TYMS TYRO3 UCP2 UGT1A1 UGT3A1 ULK1 VEGFA XAF1 XBP1 XPA XPO1 XRCC1 YARS1 YES1 ZAP70
Column: 42004_2025_1778_MOESM7_ESM.xlsx-Sheet1-Drug_Target_protein

Genes (8): AKT1 CDK1 EGFR FGFR2 FOXM1 KLF5 PARP1 VEGFA
Column: 42004_2025_1778_MOESM8_ESM.xlsx-Sheet1-Target

Paper: PMC12717043
